Paper: PMC6130868
Source: Rummagene, which extracts columns of genes from supplementary tables. Genes are given as human symbols even where the study used another organism, and not in the table's order.

Column: pbio.2006035.s005.xlsx-S5_Table_Selection_in_Pvl-Unnamed_2
Caption: the reference genome P. vivax-like (Pvl01), 418 genes exhibited significant signals of positive selection (**S5 Table**)  P. vivax-like PVL01 genome-wide signatures of selection.The branch-site test of positive selection for orthologous genes product, gene length, dN/dS ratio for PVL01 as well as the P value for this test are indicated. Only significant tests are reported. The test was considered significant when the P value was below 0.05. In orange are indicated genes with significant dN/dS ratios between P. vivax PvP01 and P. vivax-like PVL01. dN/dS = 999 when no synonymous difference is observed in the alignment of the gene considered and thus the ratio is estimated to be infinite.(XLSX)  Click here for additional data file
Genes (60): ABCB4, AQR, ATG5, ATG7, ATP23, CDC40, CNOT4, COG2, COG6, CRIPT, CYP24A1, DDX19B, DDX23, DHX57, DNAJC5, DPYSL2, EIF4G1, FEN1, GAPDH, HMBS, HMGB3, KDM1B, KIN, MAPK1, MPHOSPH10, MRE11, NELFA, NOL10, NUF2, PARN, POLR2A, PRPF31, PRPF8, PSMD3, RBM25, RCC1, RING1, RPS19, SF3B1, SF3B3, SKP1, SMC1A, SMC4, SMC6, SOFU1, SRP9, SRSF4, THOC2, TKT, TNNI3, TRAPPC8, TRMT1, UBA1, UPF1, UTP4, VPS35, VPS52, WBP11, WIPI1, XAB2
